Gene lists read by software from the paper's tables and supplementary files (Rummagene). Names were converted to human gene symbols, whatever the organism studied; row order is not kept.

Genes (19): BLOC1S1, CD58, CHCHD1, CKLF, CKS2, CNIH4, COX7A2, COXFA4, GGCX, GLG1, LAMTOR3, MYL6, ORC4, PHF5A, POLB, PSMA2, S100A8, UBL5, UQCRQ
Column: medi-105-e44435-s001.pdf-0-Unnamed_0

Genes (22): ATP6V1G1, CAPZA2, CASP3, CGRRF1, CLEC4D, COQ2, CSTA, DCHS1, EVI2A, FAM91A1, GLRX, LY96, MCTS1, MRPS28, NDUFB3, POLE4, RPL39, RPS15A, SF3B6, TMCO1, TXN, UQCR11
Column: medi-105-e44435-s001.pdf-1-Unnamed_0

Genes (21): BLOC1S2, CHMP5, COMMD8, KIN, LPAR6, LSM1, MS4A4A, MTHFD2, NAT1, NDUFB1, PEX2, POLR2K, PTPRO, PTRH2, RPL22L1, RPL26L1, SMIM20, STX7, TIMM8B, TMEM256, TXNDC17
Column: medi-105-e44435-s001.pdf-2-Unnamed_0

Genes (21): AMN1, BCL2A1, CENPW, CEP15, COX7C, DPY30, DYNLT1, GALNT3, GPR65, HAT1, HMGB2, HNMT, MIER1, NDUFB2, NIPSNAP3B, NMI, RPL9, SRP14, TBK1, TFEC, VBP1
Column: medi-105-e44435-s001.pdf-3-ANXA3

Genes (21): AKR1C3, ATG5, C2orf76, C9orf72, CHAC2, CKS1B, CMC2, FAS, FBXO30, KYNU, LRRK2, MRPL22, MRPL40, NXT2, PDCD10, RBX1, RPL27, RPS27, SUB1, TBC1D15, TNFSF10
Column: medi-105-e44435-s001.pdf-4-Unnamed_0

Genes (21): ANXA1, CARD16, CMTM2, COMMD3, DPM1, FAM76B, GNG10, HINT1, MRPL13, MRPL15, MRPS18C, PLA2G4A, PRDX4, RPS7, TWF1, UBE2W, VCPKMT, VPS29, VRK2, ZNF230, ZNHIT3
Column: medi-105-e44435-s001.pdf-5-COX7B

Genes (22): BAZ2B, CD52, CHUK, CLEC2B, COMMD6, COPS2, DCUN1D5, GAB1, GAPT, GIMAP2, IMMP1L, MPP7, NAB1, PSMA4, RPA3, RPL41, RPS17, SLC38A6, SNRPG, SNX14, SPAG1, TXNDC9
Column: medi-105-e44435-s001.pdf-6-Unnamed_0

Genes (21): ACSL4, CCDC126, CPEB2, DBI, ECHDC1, EMC2, ERH, LPCAT2, MS4A6A, NUDCD1, PSMC6, RAB18, RSL24D1, SAMD9, SAMSN1, SCOC, SNX16, ST3GAL6, TOMM5, ZFYVE16, ZNF267
Column: medi-105-e44435-s001.pdf-7-RBBP8

Genes (22): AZI2, BCL11B, CD69, DNAJC15, FMR1, GSKIP, GTF2H5, HIGD1A, HINT3, IL15, IMPA1, JAK2, MRPL47, MYNN, NABP1, RRM2B, RWDD1, SCRN3, TRIAP1, TTC33, YIPF4, ZC3H12C
Column: medi-105-e44435-s001.pdf-8-Unnamed_0

Genes (20): ACTR6, BTLA, DCTN6, ESCO1, FCGR2B, HAUS1, IFT57, LSM3, LSM7, LYSMD3, MFN1, MTHFD2L, NDUFA6, PARP9, RPL7, SENP7, SKIL, SLC35A1, XRCC4, ZCCHC10
Column: medi-105-e44435-s001.pdf-9-Unnamed_0

Genes (22): ABHD13, ANAPC10, CCDC82, CMC1, FAR1, GMNN, IL18, LMNB1, MAD2L1, MRPL3, NMD3, PNPLA8, PRDM5, PTS, RPL31, RPS27L, S100A12, SLC48A1, SNX13, TPRKB, TRAPPC13, ZNF780A
Column: medi-105-e44435-s001.pdf-10-Unnamed_0

Genes (21): AIM2, AKAP7, CPEB4, DNAJB14, DOCK4, EEF1E1, GIN1, IKBIP, ITGAV, KMO, KRCC1, NDUFS4, PPIL4, RNF217, RPL34, SAP30, SC5D, SLIRP, TMX1, TVP23B, ZNF22
Column: medi-105-e44435-s001.pdf-11-CRBN

Genes (20): ABCA1, ARID4B, CETN3, COX16, COX6C, EAF2, FANCL, FCHO2, GZMA, HYCC2, IFIT5, NDC80, NDUFA5, NFYB, PPP4R2, PTBP2, RAB33B, RECQL, SULT1B1, ZNF184
Column: medi-105-e44435-s001.pdf-12-ZDHHC17

Genes (21): ANKRD22, AP1AR, ARG1, CASP5, CCNT2, CEACAM1, KBTBD8, LIN7A, MED7, METTL18, MRPL1, PET100, RNFT1, RWDD3, SAMD9L, SEMA3C, SGMS2, TMEM170A, TNFAIP6, TRAT1, VNN2
Column: medi-105-e44435-s001.pdf-13-FPGT

Genes (22): AGL, B3GNT5, BMX, ECT2, HECW2, LRRN3, MAP4K3, MCEMP1, MIER3, NRG1, NRGN, PFDN5, PHTF2, POLI, RAP2A, RFX3, RNASE2, RNASE4, SLPI, SNRPD2, SNRPE, SPARC
Column: medi-105-e44435-s001.pdf-14-Unnamed_0

Genes (22): C1QB, CD274, CHURC1, CXCL10, EPSTI1, FMNL2, IFI6, IFIT1, KLRB1, MACROD2, MRPL50, PMAIP1, PRPF39, PTGS2, RIGI, RPS24, RTP4, S100P, SARNP, YOD1, ZBTB41, ZNF117
Column: medi-105-e44435-s001.pdf-15-Unnamed_0

Genes (20): CAMP, CLC, DDX60, HERC5, IFI44, IFIT2, IFIT3, JAZF1, KLRF1, MYBL1, P2RY14, PDK4, RGS1, SMPDL3A, THBS1, TNFRSF17, TUBB1, VNN1, VWCE, ZNF92
Column: medi-105-e44435-s001.pdf-16-Unnamed_0

Genes (20): BATF2, BPGM, CLU, CMPK2, CRISP3, CXCL8, DEFA4, GATA2, GBP5, HP, IFI44L, ISG15, ITLN1, LAIR2, NFIX, PSPH, RSAD2, TGFB1I1, TMTC1, XK
Column: medi-105-e44435-s001.pdf-17-Unnamed_0

Genes (6): CA1, CLEC12A, CLEC12B, OAS1, SCN3A, SERPING1
Column: medi-105-e44435-s001.pdf-18-Unnamed_0

Genes (6): ARG1, C3, DBI, DNAJC1, MTHFD1, PTGS2
Column: medi-105-e44435-s001.pdf-50-Unnamed_4

Genes (5): ABCA1, ARG1, PTGS2, SGMS2, UQCRQ
Column: medi-105-e44435-s001.pdf-51-PDK4

Genes (6): AKR1C3, ARG1, COX7A2, DBI, GMNN, TXN
Column: medi-105-e44435-s001.pdf-52-Unnamed_3

Genes (5): ARG1, PLA2G4A, POLB, RRM2B, UQCRQ
Column: medi-105-e44435-s001.pdf-54-ARG1

Genes (6): AKR1C3, ARG1, CXCL13, DBI, RRM2B, STARD3
Column: medi-105-e44435-s001.pdf-59-Unnamed_3

Genes (5): AKR1C3, ARG1, GLRX, GMNN, RRM2B
Column: medi-105-e44435-s001.pdf-60-Unnamed_3

Genes (5): AKR1C3, DBI, GLRX, PTGS2, SEMA4D
Column: medi-105-e44435-s001.pdf-61-MTHFD

Genes (5): AKR1C3, MTHFD1, PDK4, PNPLA8, TXN
Column: medi-105-e44435-s001.pdf-62-CA1

Genes (7): ABCA1, COXFA4, DBI, NDUFS4, POLB, PTGS2, STARD3
Column: medi-105-e44435-s001.pdf-64-BCA1

Genes (5): NFYB, PDK4, PLA2G4A, PTGS2, SEMA4D
Column: medi-105-e44435-s001.pdf-65-PLA2G4

Genes (7): AKR1C3, CXCL13, HNMT, PDK4, POLB, PTGS2, SGMS2
Column: medi-105-e44435-s001.pdf-66-Unnamed_5

Genes (5): ABCA1, ACSL4, ARG1, GLRX, PLA2G4A
Column: medi-105-e44435-s001.pdf-67-Unnamed_4

Genes (6): ARG1, CA1, CXCL13, DNAJC1, HNMT, PLA2G4A
Column: medi-105-e44435-s001.pdf-68-Unnamed_3

Genes (5): ABCA1, AKR1C3, COXFA4, POLB, TXN
Column: medi-105-e44435-s001.pdf-69-Unnamed_4

Genes (5): AKR1C3, ARG1, PLA2G4A, PNPLA8, PTGS2
Column: medi-105-e44435-s001.pdf-70-GS2

Genes (6): ABCA1, COXFA4, PLA2G4A, PTGS2, RRM2B, TXN
Column: medi-105-e44435-s001.pdf-71-Unnamed_4

Genes (5): AKR1C3, PDK4, PLA2G4A, PTGS2, RRM2B
Column: medi-105-e44435-s001.pdf-73-HNMT

Genes (7): ACSL4, COXFA4, DNAJC1, LPCAT2, MED7, STARD3, TCF20
Column: medi-105-e44435-s001.pdf-81-ACSL4_P

Genes (5): ABCA1, AKR1C3, MTHFD1, PLA2G4A, TXN
Column: medi-105-e44435-s001.pdf-90-AKR1C3

Genes (5): ABCA1, ACSL4, COX7B, DBI, MTHFD1
Column: medi-105-e44435-s001.pdf-91-A8

Paper: PMC12795057
